Paper: PMC9366746 (part 2 of 2)
Gene lists read by software from the paper's tables and supplementary files (Rummagene). Names were converted to human gene symbols, whatever the organism studied; row order is not kept.

Column: ac2c01036_si_002.xlsx-cell_LFQ-Gene_name
Caption: ac2c01036_si_002.xlsx
Genes (423): AAAS AAK1 ABCC4 ABCF1 ABI1 ABI2 ABL1 ABL2 ACACA ACLY ACSS2 ACTN4 ADAM9 ADD1 AFAP1 AFF4 AGPS AHCTF1 AJUBA AKAP1 ANXA1 ANXA2 APBB2 AQP5 ARFGEF2 ATAD2 ATP7B BACC1 BAG3 BAG6 BBX BCL9L BCR BET1 BET1L BICC1 BIN1 BNIP2 BRD4 BUD13 C19orf33 C1orf116 CAP1 CAV1 CBL CCDC6 CCNL1 CCNY CD44 CDC23 CDC42EP4 CDK1 CDK12 CDK13 CDK16 CDK17 CDK7 CDYL CHAF1B CHMP7 CLCN7 CLINT1 CLIP1 COPA COPB2 CPSF7 CRTC2 CRTC3 CSNK2B CSRP1 CSTF3 CUL4A DAXX DCAF5 DCDC2 DCLK1 DCP1A DCTN2 DEK DENR DGCR8 DHX29 DIDO1 DIP2B DNM1L DNPH1 DOCK7 DPM1 DTX3L EDC4 EEF1D EFR3A EGFR EHBP1 EIF2A EIF3C ELAVL1 ELF1 ELL EMD ENSA EPHA2 EPN1 EPS15 ERBB2 ERF EVA1A EVL FARP1 FAS FCHO2 FEZ1 FGD1 FLII FLNA FLNB FMNL2 FOSL2 FOXK1 FOXK2 FOXP1 G3BP1 GBF1 GFPT1 GPBP1 GPHN GPN1 GRB7 GRIN1 GSK3A GSK3B GTF2I HABP4 HCFC1 HDAC2 HDAC4 HDAC7 HDGF HM13 HMGA1 HNF1B HNRNPD HNRNPK HNRNPU HSPB1 HUWE1 IBTK IGF2R IGSF1 ILKAP IRS2 ITPR3 ITSN1 JMY JUN KANK1 KANK2 KDM1A KHSRP KIAA1217 KIFAP3 KLC1 KLC2 KLC3 KLC4 KTN1 LARP1 LARP4 LASP1 LBH LIMA1 LMNA LMNB2 LMO7 LSM12 LSR MAP1B MAP1S MAP4 MAPT MARK2 MARK3 MATR3 MAVS MBD1 MCM3AP MDC1 MECOM MED1 MED12 MED13 MINK1 MISP MORC2 MOV10 MPDZ MPRIP MRTFB MTMR6 MTOR MYC MYEF2 MYO9B N4BP1 NAA30 NAA80 NBN NCBP1 NCK1 NCOA3 NCOA5 NCOA6 NCOR1 NCOR2 NDRG1 NDRG3 NELFA NFKB1 NIPBL NONO NOP58 NPM1 NRDC NRF1 NUCKS1 NUFIP2 NUMA1 NUMB NUP88 NUP98 OGFR OSBP OTUD5 PAK1 PAK2 PAK4 PALLD PALM2AKAP2 PANK2 PARD3 PARP4 PARVA PAXX PBRM1 PCBP1 PCBP2 PCIF1 PCM1 PDCD4 PDPK1 PDS5B PDZD8 PEA15 PGAM1 PGM1 PGM2 PGM3 PHC3 PHF2 PHF3 PHF6 PHIP PHRF1 PI4KB PKN2 PKP2 PKP3 PKP4 PLCB4 PLCD3 PLCG1 PLEC PML PNISR PNKP POGZ POLDIP3 POLR2A PPIG PPP1CA PPP1CB PPP1R12A PPP1R13L PPP6R1 PRKRA PRR12 PRR5L PSMD1 PSMD2 PSMF1 PTK2 PTMA PTTG2 PUM1 PUM2 RAB12 RAF1 RAI14 RALY RB1 RBBP6 RBBP8 RBM12 RBM14 RBM15 RBM17 RBM25 RBM39 RBMX RBP2 RCC1 RECQL5 REEP4 RELCH REPS1 REST RIPK2 RMDN3 RPTOR RRAS2 RSF1 RTKN RTN4 RYR3 SAFB SAMD1 SASH1 SCAF8 SCML2 SCRIB SENP1 SEPTIN9 SF3B1 SGPP1 SIK3 SIN3A SIPA1 SKIC2 SMC4 SMG9 SND1 SNIP1 SNTB2 SNW1 SON SP100 SP3 SPAG1 SPAG9 SPECC1 SPTBN1 SRC SRCAP SRRM1 SRRM2 SRSF1 SRSF2 SRSF6 SRSF9 STAT3 STAU1 STAU2 STIM1 STMN1 STUB1 SUDS3 SUFU SUGP1 SUMO1 SUPT5H SVIL SYAP1 SYNJ2 SYNPO SYNRG SZRD1 TACC1 TACC2 TAF12 TANC1 TCEA1 TEAD3 TJAP1 TJP2 TLN1 TMOD3 TOM1 TOP2A TOP2B TOR4A TP53BP2 TPD52 TPD52L1 TPR TRA2A TRA2B TRIM28 TRIP10 TRIP12 TXLNA U2AF2 UBA1 UBAP1 UBQLN2 UBR4 UBXN7 UFD1 ULK1 UNG UNK UPF1 VDAC1 VDAC2 VIPAS39 WAPL WDR77 WIPF2 WWTR1 YAP1 YRDC ZC3H4 ZC3HC1 ZYX

Column: ac2c01036_si_002.xlsx-cell_siSILAC_MBR-Gene_name
Caption: ac2c01036_si_002.xlsx
Genes (583): AAAS AAK1 ABCF1 ABI1 ABI2 ABL1 ABL2 ACACA ACLY ACSS2 ADAM9 ADCY6 ADD1 AFAP1 AFF4 AGFG1 AGPS AHCTF1 AJUBA AKAP1 AKTIP ALDOA ANK3 ANLN ANXA2 APBB2 ARFGEF2 ARRB1 ASXL1 ATAD2 ATRX ATXN2 BACC1 BAD BAG3 BAG6 BAZ1A BAZ2A BBX BCL9L BCOR BCR BET1 BICC1 BICD2 BIN1 BNC1 BNIP2 BRD3 BRD4 BRSK2 BUD13 C19orf33 C1orf116 C9orf78 CAAP1 CALD1 CAP1 CAV1 CBL CBX8 CCAR1 CCDC6 CCNK CCNL1 CCNL2 CCNY CD44 CDC23 CDC42BPB CDC42EP4 CDK1 CDK12 CDK13 CDK16 CDK17 CDK7 CDV3 CDYL CENPB CENPT CETN2 CHAF1A CHD8 CHMP7 CIC CLCC1 CLIP1 CLIP2 CNNM3 CNOT2 COPA COPB2 CPSF7 CRIP2 CROCC CRTC2 CRTC3 CSNK2B CUL4A DBNL DCAF5 DCDC2 DCLK1 DCP1A DDB2 DDX17 DDX21 DDX3X DDX51 DFFA DGCR8 DHCR7 DHX29 DIDO1 DLG5 DNM1L DOCK7 DOCK9 DPM1 DSG2 DTD1 DTX3L EDC3 EDC4 EEF1D EFHD2 EFR3A EGFR EIF2A EIF3C EIF3F ELF1 ELK3 ELL EMD ENSA EPHA2 EPN1 EPS15 ERBB2 ERBIN ERF ESF1 ESYT1 EVA1B EVL EXOC7 FARP1 FAS FCHO2 FEZ1 FGD1 FHOD1 FLII FLNA FLNB FMNL1 FMNL2 FNBP4 FOSL2 FOXK1 FOXK2 FOXO3 FOXP1 FRYL FYTTD1 FZD6 G3BP1 GAB1 GFPT1 GIPC1 GNL1 GPBP1 GPN1 GRB7 GRIN1 GSK3B GTF2I HABP4 HADHA HCFC1 HDAC4 HDAC7 HDGF HELZ HM13 HMGA1 HNRNPD HNRNPK HNRNPM HNRNPU HSF1 HSPB1 HTT IBTK IGF2R IGSF1 ILKAP INPPL1 IRS1 IRS2 ITGAM ITPR3 ITSN1 ITSN2 JADE3 JMY JUN KANK1 KANK2 KHSRP KIAA1217 KIF1C KIF4A KLC1 KLC2 KLC3 KLC4 KMT2A KMT2D KRR1 KTN1 LARP1 LARP4 LASP1 LATS1 LBH LDLRAP1 LIMA1 LIMK1 LMNA LMNB1 LMNB2 LMO7 LRWD1 LSM12 LSR LUZP1 MADD MAF1 MAP1B MAP1S MAP4 MAPK8IP3 MAPKAP1 MAPT MARK2 MARK3 MAST2 MATR3 MAVS MBD1 MCM2 MCM3AP MDC1 MECOM MED1 MEF2A MEPCE MFF MIA2 MIB2 MINK1 MISP MORC2 MOV10 MPDZ MPRIP MPZL1 MRGBP MRTFA MRTFB MSH6 MTA2 MTCL1 MTCL2 MTDH MTMR3 MTMR6 MTOR MTUS1 MYC MYEF2 MYLK MYO9A MYO9B NAB2 NBN NCBP1 NCK1 NCOA5 NCOR1 NCOR2 NDRG1 NDRG3 NEK1 NELFA NELFE NFKB1 NFRKB NFX1 NGEF NHSL1 NIPBL NMT1 NONO NOP2 NOP56 NOP58 NPM1 NRBP1 NRDC NRF1 NSUN2 NUCKS1 NUF2 NUFIP2 NUMA1 NUMB NUP35 NUP88 NUP98 OGFR OSBP OTUD4 OTUD5 PABPN1 PACS1 PAK1 PAK2 PAK4 PALLD PALM PALM2AKAP2 PANK2 PARD3 PARN PARP4 PARVA PATL1 PAWR PAX8 PAXX PBRM1 PCBP1 PCBP2 PCIF1 PCNP PDCD4 PDPK1 PDS5B PEA15 PEAK1 PELP1 PGAM4 PGM1 PGM2 PGM3 PHC3 PHF3 PHF6 PHRF1 PI4KB PKN1 PKN2 PKP2 PKP3 PKP4 PLCB4 PLCD3 PLEC PML PNISR PNKP POGZ POLDIP3 POLR2A PPIG PPME1 PPP1CA PPP1CB PPP1R12A PPP1R13B PPP1R13L PPP6R1 PRDM2 PRKRA PRR12 PSMD1 PSMD2 PSMF1 PTK2 PTMA PTOV1 PTS PTTG2 PUM1 PUM2 PYGO2 RAB12 RAF1 RAI14 RALY RAPH1 RB1 RBBP6 RBBP8 RBM10 RBM12 RBM14 RBM15 RBM17 RBM23 RBM25 RBM33 RBM39 RBM4 RBM7 RBMX RBP1 RBP2 RCC1 RECQL5 RELCH REPS1 RESF1 REST RGS12 RGS3 RIPK2 RLF RMDN3 RNF31 RPL14 RPRD2 RPTOR RRAD RRAS2 RRBP1 RREB1 RRP1B RSF1 RTKN RTN3 RTN4 SAFB SAMD1 SASH1 SAV1 SCAF8 SCFD1 SCML2 SCRIB SCYL2 SDE2 SENP3 SEPTIN7 SEPTIN9 SF3B1 SGPP1 SGTA SIK3 SIN3A SIPA1 SKIC2 SLTM SMC4 SMG9 SNIP1 SNTB1 SNTB2 SNW1 SON SOS1 SP100 SPAG1 SPAG9 SPECC1 SPECC1L SPEN SPTBN1 SRC SRCAP SRRM1 SRRM2 SRRT SRSF1 SRSF2 SRSF6 SRSF7 SRSF9 SSH3 STAT3 STAU2 STIM1 STIM2 STK10 STMN1 STUB1 SUDS3 SUMO1 SUPT5H SVIL SYAP1 SYMPK SYNPO SYNRG SZRD1 TACC1 TACC2 TAF12 TANC1 TANC2 TAOK1 TASOR TCEA1 TCF20 TEAD3 TFPT THOC2 THOP1 TJAP1 TJP2 TKT TLN1 TNIK TOMM22 TOR4A TP53BP2 TPD52 TPD52L1 TPD52L2 TPR TPX2 TRA2A TRA2B TRIM2 TRIM24 TRIM28 TRIO TRIP10 TRIP12 TRMT1 TRPS1 TRPT1 TTC33 TUT4 TXLNA U2AF2 UBA1 UBAP1 UBQLN2 UBR4 UFD1 UIMC1 ULK1 UNG UNK UPF1 VAPB VDAC1 VDAC2 VGLL4 VIPAS39 WAC WAPL WDR20 WDR26 WDR77 WIPF2 WIPI2 WIZ WNK1 XPO4 XRCC1 YAP1 YRDC ZC3H3 ZC3H4 ZC3HC1 ZFYVE19 ZYX

Column: ac2c01036_si_002.xlsx-cell_siSILAC-Gene_name
Caption: ac2c01036_si_002.xlsx
Genes (417): AAAS AAK1 ABI1 ABI2 ABL2 ACACA ACLY ACSS2 ADAM9 ADCY6 ADD1 AFAP1 AFF4 AGFG1 AGPS AHCTF1 AJUBA ANLN ANXA2 ARFGEF2 ARRB1 ATAD2 BACC1 BAD BAG3 BAG6 BAZ1A BAZ2A BBX BCL9L BCOR BCR BET1 BICC1 BICD2 BIN1 BNC1 BNIP2 BRD3 BRD4 BRSK2 BUD13 C1orf116 CAV1 CBL CBX8 CCDC6 CCNK CCNL1 CCNL2 CCNY CD44 CDC42EP4 CDK1 CDK12 CDK13 CDK16 CDK7 CDYL CENPB CETN2 CHAF1A CHD8 CIC CLCC1 CLIP1 CLIP2 CNNM3 CNOT2 CRIP2 CRTC2 CRTC3 CSNK2B CUL4A DBNL DCAF5 DCDC2 DCLK1 DDB2 DDX21 DFFA DHX29 DIDO1 DLG5 DNM1L DOCK7 DPM1 DSG2 DTD1 DTX3L EDC3 EEF1D EFHD2 EFR3A EGFR EIF2A EIF3C ELF1 ELL EMD ENSA EPHA2 EPN1 EPS15 ERBB2 ERBIN ERF EVL EXOC7 FARP1 FAS FCHO2 FGD1 FLNA FLNB FOSL2 FOXK1 FOXK2 FOXP1 G3BP1 GAB1 GFPT1 GPN1 GRB7 GRIN1 GTF2I HABP4 HDAC4 HDAC7 HDGF HELZ HM13 HMGA1 HNRNPD HNRNPK HNRNPM HNRNPU HSPB1 IBTK ILKAP INPPL1 IRS2 ITGAM ITPR3 ITSN1 JADE3 JMY JUN KANK1 KANK2 KIAA1217 KLC1 KLC2 KLC3 KLC4 KMT2A KRR1 KTN1 LARP1 LASP1 LATS1 LBH LIMA1 LMNA LMNB1 LMNB2 LRWD1 LSM12 LSR MAF1 MAP1B MAP1S MAP4 MAPK8IP3 MAPKAP1 MAPT MARK2 MATR3 MAVS MBD1 MCM2 MDC1 MED1 MEPCE MIA2 MIB2 MINK1 MISP MORC2 MOV10 MPDZ MPRIP MRGBP MRTFB MTA2 MTCL1 MTDH MTMR6 MTOR MTUS1 MYC MYEF2 MYO9B NBN NCOA5 NCOR1 NDRG1 NDRG3 NELFA NELFE NFKB1 NFRKB NGEF NIPBL NMT1 NONO NOP56 NOP58 NPM1 NRDC NUCKS1 NUMA1 NUMB NUP88 NUP98 OGFR OSBP OTUD5 PABPN1 PACS1 PAK2 PAK4 PALLD PALM2AKAP2 PANK2 PARD3 PARN PARP4 PARVA PATL1 PAWR PAXX PBRM1 PCBP1 PCBP2 PCNP PDCD4 PDPK1 PDS5B PEA15 PEAK1 PELP1 PGM1 PGM2 PGM3 PHC3 PHF3 PHF6 PHRF1 PI4KB PKN2 PKP3 PKP4 PLCB4 PLCD3 PLEC PML PNISR PNKP POGZ POLR2A PPIG PPP1CA PPP1CB PPP1R12A PPP1R13B PPP1R13L PRKRA PSMD2 PSMF1 PTK2 PTMA PTOV1 PTS PUM1 PUM2 RAB12 RAF1 RAI14 RALY RAPH1 RB1 RBBP6 RBBP8 RBM10 RBM14 RBM15 RBM17 RBM23 RBM25 RBM39 RBM4 RBM7 RBMX RBP1 RBP2 RCC1 RECQL5 REPS1 RGS3 RIPK2 RLF RMDN3 RPL14 RPTOR RRAD RRAS2 RRBP1 RREB1 RRP1B RSF1 RTKN RTN4 SAFB SAMD1 SASH1 SAV1 SCAF8 SCRIB SENP3 SEPTIN9 SF3B1 SGPP1 SIN3A SIPA1 SKIC2 SLTM SMC4 SMG9 SNIP1 SNTB1 SNTB2 SNW1 SON SOS1 SP100 SPAG9 SPECC1 SPEN SPTBN1 SRC SRRM1 SRRM2 SRRT SRSF1 SRSF2 SRSF6 SRSF7 SRSF9 SSH3 STAT3 STAU2 STIM1 STK10 STMN1 SUDS3 SUMO1 SVIL SYAP1 SYNPO SYNRG SZRD1 TACC2 TAF12 TCEA1 TCF20 TFPT TJAP1 TJP2 TLN1 TOR4A TP53BP2 TPD52 TPD52L1 TPD52L2 TPR TRA2A TRA2B TRIM24 TRIM28 TRIP10 TRIP12 TXLNA U2AF2 UBAP1 UBQLN2 UBR4 UFD1 UIMC1 ULK1 UNG UNK UPF1 VDAC1 VDAC2 WAC WAPL WDR20 WDR77 WIPI2 YAP1 YRDC ZC3H3 ZC3H4 ZC3HC1 ZFYVE19 ZYX

Column: ac2c01036_si_002.xlsx-cell_TMT-Gene_name
Caption: ac2c01036_si_002.xlsx
Genes (824): AAK1 AATF ABCC4 ABCF1 ABI1 ABI2 ACLY ACSS2 ADAM9 ADCY1 ADCY6 ADCY9 ADD1 ADNP AEBP2 AFAP1 AFF2 AFF4 AGAP1 AGFG1 AHCTF1 AJUBA AKAP1 AKAP8 AKT1 ALDOA ALG3 ALK ALS2 ALX1 AMPD2 AP3B1 AP3D1 APC ARAF ARRB1 ASAP1 ASAP2 ATG13 ATG2B ATG9A ATM ATRX BACC1 BAD BAG3 BAG6 BATF3 BAZ1A BAZ1B BAZ2A BCL7C BCL9 BCOR BCR BET1 BICC1 BIN1 BLM BMX BNIP2 BPTF BRD1 BRD2 BRD3 BRD7 BRSK2 BRWD1 BSDC1 BUD13 C1orf116 C9orf78 CASC3 CAV1 CAV2 CBL CBX3 CBX8 CCDC6 CCDC88A CCNL1 CCNL2 CCNY CD33 CD44 CDC42BPB CDC42EP2 CDC42EP3 CDC42EP4 CDK1 CDK12 CDK13 CDK14 CDK16 CDK17 CDK7 CENPB CENPC CENPV CEP68 CEP89 CGNL1 CHAF1A CHAF1B CHD4 CIC CILK1 CKLF CLCA4 CLIP1 CLIP2 CLN3 CMA1 CMTR1 CNN3 CNNM3 CNOT1 CNOT2 CNTN5 COIL CPSF4 CPSF7 CRBN CRIP2 CROCC CRTC3 CSRP1 CUL4A CUX1 CWC22 DBNL DBR1 DCAF1 DCAF5 DCAF6 DCAF8 DCDC2 DCK DCLK1 DCP1A DCP1B DDX1 DDX17 DDX18 DDX21 DDX24 DDX3X DDX42 DDX51 DDX54 DDX55 DEK DENR DHX16 DHX29 DHX57 DIDO1 DKC1 DLG1 DLG5 DLX4 DMAP1 DNM1L DOCK1 DOCK7 DPP10 DSN1 DTD1 DTX3L DUS3L EDC3 EDC4 EEF1B2 EEF1D EEF2 EFHD2 EFR3A EGFR EGLN1 EHBP1 EHD2 EHMT1 EIF2A EIF3A EIF3B EIF3C EIF3D ELAVL1 ELK3 EMD ENOX2 ENSA EOGT EPN1 EPN2 ERBB2 ERBIN ERCC5 ERF EXOC7 EYA4 EZH1 FARP1 FAS FAT1 FBLN5 FBXO15 FBXO4 FBXW9 FGD1 FLII FLNA FMNL2 FNBP1 FNBP4 FOSL1 FOSL2 FOXD3 FOXK1 FOXK2 FOXO1 FOXP1 FRYL FSBP FSHR FUBP1 FUBP3 FXR1 FZD6 G2E3 G3BP1 G3BP2 GAB1 GBF1 GGA3 GIPC1 GIT1 GNL1 GPAA1 GPN1 GPSM1 GRB7 GRHL1 GRIN1 GRIP1 GRM8 GSE1 GSK3A GTF2I GUF1 HABP4 HACD3 HADHA HAUS7 HCN4 HDAC1 HDAC2 HDAC4 HDAC7 HDGF HECW1 HELZ2 HEMK1 HM13 HMGA1 HMGA2 HMGN1 HNF1B HNRNPC HNRNPD HNRNPF HNRNPK HNRNPU HOOK3 HPS5 HRH1 HSF1 HSPB1 HTT HUWE1 IBTK ICE1 IFNW1 ILF3 INPPL1 IPO4 IRS2 ITGAM ITPKA ITPR3 ITSN1 ITSN2 IVNS1ABP IWS1 JADE3 JMY JUN JUNB KANK1 KANK2 KDM1A KDM2A KHSRP KIF14 KIF23 KIF4A KIF5C KIFAP3 KLC1 KLC2 KLC3 KLC4 KLF16 KLF3 KMT2A KMT2B KMT2C KMT2D KRABD3 KRI1 KSR1 KTN1 LAMB4 LARP1 LARP4 LARP7 LASP1 LBH LEMD3 LEO1 LETM2 LIMA1 LIMK1 LMNA LMNB1 LMNB2 LMO7 LRCH3 LRWD1 LSM12 LSR LUZP1 LYN MACF1 MAF1 MAGI3 MAMSTR MAP1B MAP1S MAP4 MAP7 MAP9 MAPK8IP3 MAPT MARK2 MARK3 MAST2 MAST3 MATR3 MAVS MBD1 MBD2 MCM2 MCM3 MDC1 MECOM MECP2 MED1 MED12 MED19 MED24 MEF2A MEIOC MEPCE MET MFAP1 MIB2 MINK1 MISP MKNK2 MLF2 MLH3 MLKL MLX MON2 MORC2 MPND MPRIP MPZL1 MRGBP MRTFA MRTFB MSH2 MSH6 MST1R MSTO1 MTA1 MTCL1 MTDH MTMR2 MTUS1 MTX3 MUS81 MVP MYH10 MYH9 MYO1C MYO9A MYO9B MYSM1 MZT2A N4BP1 NAA30 NAB2 NAF1 NAGK NBN NCOA2 NCOA5 NCOR1 NCOR2 NDC1 NDP NDRG1 NDRG3 NEK4 NELFA NELFE NEMF NF1 NFIL3 NFKB1 NFRKB NFXL1 NGDN NGRN NHSL1 NIPBL NMT1 NOB1 NOL8 NOLC1 NOP56 NOP58 NPM1 NPTN NRBP1 NRBP2 NRDC NSD3 NSUN2 NUCKS1 NUF2 NUFIP2 NUMA1 NUMB NUP98 NUTM1 OCLN OGFR OMG OPTN OSBP OSTM1 OTUD5 OXSR1 PACS2 PAK1 PAK2 PAK4 PALLD PALM2AKAP2 PANK2 PARD3 PARD6B PARP12 PARP4 PATJ PATL1 PAWR PAXX PCBP2 PCM1 PCNP PDCD4 PDCD5 PDE1C PDE7B PDE8A PDS5A PDS5B PDZD2 PDZD4 PDZD7 PEA15 PEAK1 PEBP1 PELP1 PEX1 PGAM2 PGAM4 PGM1 PGM2 PGM3 PHC3 PHF10 PHF12 PHF2 PHF3 PHIP PHRF1 PI4KB PIAS1 PKN2 PKP2 PKP3 PKP4 PLCB4 PLCD3 PLCH2 PLEC PMEL PML PNISR PNPO POLR2A POP1 PPIG PPIL4 PPIP5K1 PPIP5K2 PPME1 PPP1R12A PPP1R13L PRCC PRKRA PROZ PRR12 PSG3 PSIP1 PSMD2 PSMG1 PTCH2 PTK2 PTMA PTOV1 PTPRF PTPRK PTS PUM1 PUM2 PURB PWP1 PYGO2 QSER1 QSOX1 RAB12 RABL6 RAD21 RAD54L2 RAD9A RAF1 RAI1 RAI14 RALY RAMAC RB1 RBBP6 RBBP8 RBM10 RBM12 RBM14 RBM15 RBM17 RBM23 RBM25 RBM33 RBM34 RBM39 RBM4 RBM5 RBM6 RBM7 RBM8A RBMX RBMX2 RBP1 RBP2 RCC1 RCOR1 RCOR3 RDH8 RELCH REPS1 RERE RESF1 REST RGS3 RIC8A RIF1 RIMS1 RING1 RIOK1 RIPK2 RLF RMDN3 RMP64 RNF20 RNFT1 RPRD2 RPTOR RRAS2 RRBP1 RREB1 RRP12 RSF1 RSRC2 RTN4 RUSC2 RYBP RYR1 RYR2 SAFB SAMD1 SASH1 SBF1 SCAF8 SCAP SCFD1 SCML2 SCRIB SCYL1 SCYL2 SEC62 SENP2 SENP7 SEPTIN5 SEPTIN7 SEPTIN9 SET SETD2 SETD3 SETX SF3A1 SF3B1 SF3B2 SGPP1 SGTA SHLD2 SIK1 SIN3A SIPA1 SIX1 SKA3 SLC30A1 SLC30A4 SLK SLTM SMAD3 SMC3 SMC4 SMG9 SNIP1 SNTB1 SNTB2 SNW1 SNX24 SNX29 SNX3 SON SOS1 SP1 SPAG1 SPECC1 SPEN SPTBN1 SRPK1 SRPK2 SRRM1 SRRM2 SRSF1 SRSF3 SRSF6 SRSF9 SSRP1 STAU2 STIM1 STK10 STK11 STK3 STK39 STK40 STMN1 STRN STRN3 STT3B STUB1 STX17 STX4 STX5 SUGP1 SUN2 SUPT5H SURF2 SURF6 SUSD1 SUZ12 SVEP1 SVIL SYAP1 SYMPK SYNE1 SYNE2 SYNPO SYTL2 TACC2 TACC3 TAF3 TANC1 TAOK1 TASOR TCAIM TCEA1 TCF12 TCF20 TENM4 TFAP4 TFPT TJAP1 TJP2 TJP3 TLE3 TLN1 TMCC1 TMF1 TMX1 TOE1 TOM1 TOP2A TOP2B TP53BP2 TPD52 TPD52L1 TPD52L2 TPMT TPPP TPR TPX2 TRA2A TRA2B TRAM1 TRIM28 TRIM3 TRIM6 TRIP10 TRIP12 TRMT1 TRPS1 TSC2 TTC33 TTC7A TUBGCP4 TUT7 TXLNA U2AF2 UBA1 UBAP1 UBE2O UBQLN2 UBR1 UBR4 UBR5 UBXN7 UCKL1 UIMC1 ULK1 UNC80 UNK UPF1 USO1 USP9X UTP18 UTP20 UTP3 UVRAG VAMP4 VCAN VDAC1 VDAC2 VIPAS39 VPS4B VPS50 WAC WAPL WDR20 WDR26 WDR44 WDR55 WDR70 WDR75 WDTC1 WIPF2 WIPI2 WIZ WWC2 XPC XPO4 XRCC1 XRN2 YAF2 YAP1 YRDC ZC3H4 ZC3HC1 ZFAT ZFPM1 ZFR ZFY ZFYVE19 ZMAT4 ZMYM1 ZMYM3 ZMYM4 ZYX
